Paper: PMC4960706 (part 1 of 2)
Gene lists read by software from the paper's tables and supplementary files (Rummagene). Names were converted to human gene symbols, whatever the organism studied; row order is not kept.

Column: 13014_2016_672_MOESM7_ESM.xlsx-parental_exclusive_genes-gene_name
Genes (1103): EPHX2, MTMR1, FBXO24, MYO3A, MYO1A, SLC16A6, EHHADH, TDRD1, SLC29A4, ATP1A3, A4GALT, SIAE, HMGN4, ZNF224, NT5C3A, RPL22L1, SLBP, HOGA1, JDP2, UMAD1, MPG, PRAC2, SBF2, PPARGC1A, ARHGAP12, LHX6, VILL, MYH3, KRTAP1-4, ADH7, PVRIG, ZNF248, MORN4, RNF126, MFN1, URM1, DUSP8, DHX32, TTL, ZMYND10, SERPINB2, KRTAP5-2, PLA2G4F, AKT1S1, GFY, MRPL49, ARHGAP33, P2RX2, BZW2, PRSS16, VTN, ARF4, SWI5, ALDH7A1, HMGA1, BOK, C1orf216, NUBP2, ZNF862, DNAJC12, ACLY, CERS2, GPRASP2, RPA2, HOXB2, KCNQ1, DCAF7, FAM110A, ZSCAN29, TULP3, MOB3A, TOP1MT, HLA-DRB4, TRIR, RANBP2, CEACAM6, BTRC, CD163L1, CES2, FBXO44, PTDSS1, MIGA2, CHIT1, ATP6V0B, CPE, KIAA1143, NOL3, ANKRD54, DND1, FAM180B, TBX19, LEF1, ROCK2, LOXL2, ETAA1, GSTM4, FOXJ2, ANAPC7, CNPY4, ACSL5, COA6, VPS8, REXO4, CBX8, FCER1G, COPB1, PEX16, SEC61A1, MRPS10, SLC25A14, PPIL2, SERPINB8, SPATA25, SLC5A12, FLNB, PKD2L1, PTP4A3, PEBP1, SUN1, APBA1, PTPRCAP, RASAL1, CNFN, CCDC127, SLC68A1, THAP7, STOX1, COA5, SACK1H, DNASE1L3, SLC15A2, WNT6, ABHD14B, GPRC5D, RASSF3, PARD6A, SEC31B, BPNT1, CLDN22, MICU1, GCH1, CBX4, TEN1, NT5DC2, HMCN1, NDUFS8, ABI1, DMD, SH2D4A, TLE4, MRPL10, CHST6, CYP51A1, ELL3, SRPRA, TFCP2L1, GNG8, SACK1E, LARS1, KBTBD13, MPHOSPH9, ACCS, TTC3, HOOK2, CYP4B1, ZBTB46, PEX2, STEEP1, KRTAP3-3, LMCD1, POLH, ELL2, PNPO, MAPKAPK2, PACS1, RDH5, SLC31A2, CA12, AGRN, ZNF805, MEF2C, CIMAP1A, KRTCAP2, USP21, CACNA1C, MCM9, TOMM40L, INKA2, OR10A5, NKX2-3, GLTPD2, SLC5A2, RNF115, CLIP2, MINAR1, METTL25, AGBL1, CREG2, PLD6, SPDYE3, DSP, SULT2B1, CHST9, ANKRD44, IST1, SSBP3, LMTK1, ANKRD18A, SRF, CDK9, BCAS1, ZNF625, CD79A, BOC, MAPK10, ARIH1, MUCL1, RP9, TFR2, HSPB3, AMH, CLIP1, DENND1B, PRPF40B, EPCAM, PLA2G4C, PLSCR3, LGALS7, IBTK, RAB33A, CCDC124, NNT, HDLBP, KRTAP10-1, NUDT4, CATSPER1, CLPTM1L, CEL, CRPPA, KEAP1, GFRA1, AFMID, NFXL1, CLDND1, HDAC5, SCARF1, SYT12, PAQR8, SUSD4, NUDT13, ZDBF2, BCOR, BAG5, ZMYM5, VRK2, ALOX15, NIPAL1, LRRC4, STAC, HNRNPUL1, COX14, AIFM3, ELF2, DDTL, RALBP1, CCND3, EIF4G3, DDR1, SVOPL, KCTD10, PUS10, ARHGAP23, PDPN, MNMIP1, GRB2, SLC35G1, GCM1, GATA6, PLCB3, ZDHHC24, TRIP10, ZNF275, METTL26, FOXQ1, PLCD1, PPP1R37, MUSK, AP2S1, NKX6-3, TNFSF12, SLC4A5, CNOT12, PEAK1, SDCCAG8, PAX8, NPHS2, TMEM250, JUND, EN1, KLC4, MAP4K4, ZNF821, ALAS1, GPR15LG, SP9, SUDS3, PTP4A2, NPTN, SLFN13, C1orf226, DHRS11, FRK, C16orf54, SYNJ2BP, GABRA3, RSL1D1, TMEM60, AS3MT, NTPCR, RBM38, VPS41, RARG, NRG4, MCU, TRIM10, CMTR2, ITGAM, TMEM106C, SORD, SSH3, WDTC1, CHPF2, CIITA, DOCK3, PTPN6, WDR6, NEK3, LINGO1, PLEKHG2, FOCAD, ARPC2, PPP2R5D, AKR1B1, PRICKLE3, RASA4B, TATDN3, CA11, RGP1, PRPS1, RGS12, EML5, AP2A1, SEL1L3, IL36RN, GDF6, SMARCA5, NSL1, TSKU, IFT172, M6PR, CHP2, GTF3C5, ABCB9, DYNLRB2, RERG, ANO1, BCAR1, MYDGF, NFIA, AP3M1, SCEL, GYG2, TLNRD1, CKAP4, PALM3, POFUT2, ANKRD18B, CEP135, PKIA, VARS2, BNC1, TIMMDC1, MUC4, LGALS3BP, ANAPC2, TGFB1, PSME4, PIP4P1, DDHD2, PRXL2C, PRUNE1, RPL39, SERINC1, ADRM1, ATP6AP1, FAM90A1, STK32C, CDHR2, BLNK, KCNIP3, RNPS1, RAF1, PPP1R16B, VAMP2, ACP7, DOCK1, ALDH1A1, CRAMP1, ST3GAL5, PRKD3, PHEX, INAFM1, RAB5B, TYK2, DNHD1, EIF3M, CCT6B, SLC11A2, ZSWIM4, FBXW12, NUDCD3, FRAT2, NR4A3, TIMELESS, TMEM63C, BLOC1S2, ENO3, XKR8, SRSF9, ZNF280D, ZNF532, GMFG, CDH16, IL2RB, BCAR3, HDGF, PLEKHG1, SFXN1, EXOC3L1, NR2C1, SLC9A1, PSMD5, GCNA, WBP2, RAD51, SH2B1, UCP3, ANXA10, LRRC61, ZNF441, STARD4, TH, KIT, DEPDC5, WNT9A, PRSS21, OR1J4, PFKL, TRIB3, GAS6, CD36, SALL2, COMMD6, OCM2, PHF13, KLHL41, MRPS12, KPLCE, KMT2B, FXYD5, NOP9, KHDRBS1, CPEB3, FIGNL2, SIMC1, LRRIQ3, KIAA0930, MXI1, INO80B, GALNT9, IRAG1, NUDT16, USP39, KRT33A, TCERG1, RTN4, TMC6, STYX, KRT24, CCNC, SCIN, JRKL, ART4, POU2AF1, ABHD18, GATM, TMEM88, ROCK1, TRPV6, GRIN2C, TBC1D8B, TTPAL, ADCK5, BTBD2, IL1R1, ESPNL, RHBDF2, ATP5MGL, RYR1, GHR, TAS2R5, CYP3A7, ZNF106, ZNF362, COPZ1, ELMO3, ROPN1L, TOR2A, BKGD, FOXO4, ATF6, SNX10, ARRB2, REST, GNAI2, ZFX, DLX5, OVGP1, MAST3, TBC1D2B, GGCT, SPAG8, TM6SF1, PARS2, PTK6, C11orf71, AP3D1, RDH11, HRC, SOSTDC1, ELFN2, ITGA3, RNF6, SLC9A7, ZC3H10, RUNX2, ALOX12, EML3, AIMP2, GIT2, PFN1, GDPGP1, CMTR1, CLDN23, BAIAP3, MARVELD1, CARD11, TPTEP2-CSNK1E, MPST, PAK4, KLHDC3, GARIN5B, KIF13A, FBXO7, TBC1D10A, SLC17A7, CST5, HERPUD2, ARAP1, UCP2, ATG7, MTCH1, ANKRD63, NEFL, EFHD1, TCF4, STOML1, CREBRF, MAGI2, CALU, KRTAP2-4, GPATCH1, FSIP2, B4GALT5, DBNDD1, PHF21B, NKX2-1, GPR155, WDR75, SGPP2, CORT, PRSS12, TACC1, GMPR2, TSLIG3C, TMEM127, HRH1, CBY2, PATL2, GPHN, ADAMTSL5, GJB3, OR10C1, NOP10, SBK1, EN2, ZSCAN32, ZMAT2, SH2D3C, UCHL5, TLCD3A, PRR5, OAF, KDELR1, SLC37A3, EXOC3, UNC13B, GINS1, TWIST1, DCLK1, ABI3BP, CSH1, NDUFB11, WAC, SHOX2, EFCAB14, MT3, PCDH1, DTD2, TARP, SSH1, BCL7A, KRTAP20-1, MOG, P4HA1, SPN, NCF1, EIF5A2, IMMP2L, STAMBP, ADAP1, SLC6A5, HSPB2, TTC39A, SPINT1, SDC3, LMO7, COX6B2, JUNB, ST6GAL1, DCXR, GCN1, SYNRG, SEMA3D, DDX3X, UBE2M, CDK16, UIMC1, CYLD, EIF2AK1, CSRP1, NEDD8, TRIM66, ANKRD9, SYNE4, DRC12, FTSJ3, VPS16, TRIM69, XYLB, IRF1, KRTAP11-1, MCF2L, CHADL, ACVR2B, SRSF4, SERAC1, TMEM62, LY6E, ATP11A, DIP2C, ITGB4, GPR119, S100A12, HDAC1, UXS1, PABPC4L, CMTM4, ZNF473, SLC25A26, TMEM240, ALG11, DPM2, LPP, SLC39A11, RNF181, VPS4A, SIGLEC14, COX15, DGUOK, CLDN24, SPAG5, MLLT3, ST7L, MET, LTBP3, MTRES1, YAE1, KLHL26, ZNF735, SLC16A14, SACK1G, MOB2, WNT2B, RGL2, RPS15, ZSCAN31, ABCA2, HECW2, PERP, TOMM20L, CYB561A3, AK3, PACC1, ZDHHC21, LMBR1L, KCNK1, EHD2, ERICH2, PI16, NTAN1, C19orf33, CXorf49B, KRT4, HMGCS1, TTC17, MTOR, FPGS, FGF2, GSS, GPI, CFAP45, RAB40AL, SLC37A1, FLYWCH2, FBXL22, BCL11B, JOSD2, DMTN, PIGG, CMSS1, KCTD6, FOXO1, ARID2, DAXX, RTTN, NRTN, GSTA4, ADRA1A, PTCD2, SNX33, LAMP1, TGFBR1, HLA-C, EDNRA, ASNS, HMGN1, GPHRB, GATD3, SCD, POLR2L, ARAP2, CTXN3, PKM, ERGIC1, TBX10, HYOU1, SAR1B, DNASE1, ATP6V0A4, FAM219B, LTBR, VPS13D, PGK1, FKBP1B, SLC25A35, TIMM10B, NBEA, CYP4A11, AMIGO2, FAM131B, ZBTB5, LYPD6, RRBP1, PRKAR2B, TPI1, AANAT, SLC25A42, CASKIN2, ECE1, MRPL34, ORC4, SUPV3L1, ZNF585A, PRR36, ASB2, VWA5A, OSGIN1, SERPING1, METTL15, AAGAB, HERC2, ZNF8, ZNF765, TBC1D9, EIPR1, UGT2B7, SERTAD1, GSTO2, MRAP2, UACA, RNF111, BRPF3, TASOR2, PCED1A, RAB5C, SERPINB5, NUDT7, LRMDA, DEDD2, ZNF76, TGIF2, RIC8B, KMT2C, SPATA18, PPP1R3F, PRH2, KCNG3, IRF5, OGDHL, PRNP, UCHL1, GPR20, ZFHX2, DNAI7, SUN5, SFN, REEP3, LRRC23, HOXA11, SOAT2, UBTD1, CACHD1, OR7E24, PLCXD2, HUWE1, CUEDC2, SNX31, MAGEA6, TOR4A, WDR31, LASP1, NR1D1, MRPS11, CAGE1, ACAD8, RAB1B, C22orf23, INHBC, ARL15, MDFI, FBXL8, PTPN12, PHKG2, STOX2, MYH10, GIGYF1, ZYX, DAPK1, RIPOR1, RMC1, CMKLR2, KLC3, HDHD2, CCDC74B, BCAT2, FLAD1, ARCN1, FCGBP, RMND5B, CFTR, STK38, CDK3, DPF2, ZC3H6, SAMD15, ZNF222, MYLIP, SNX4, GORASP1, CHRNA7, VMO1, HDIP1, SYNE1, MYB, SPACDR, ZNF652, ZNF467, PTPN1, STK25, VPS39, QSOX2, ZNF384, PRR15L, AASDH, CDC42SE2, PPIL6, KRTAP2-1, ZDHHC13, DOK7, DSTYK, CACNA2D1, RABL3, WHRN, TMEM38B, ABCC2, FAM209B, SPP1, KLHL25, HLA-DRB1, FAM171B, TBC1D30, ARHGEF9, PHF20L1, SPTAN1, SUGP1, SPR, SPINK8, MFSD12, DAPL1, PDS5A, WDPCP, RAP1GAP, DNAJC18, ARHGAP10, DYNC1H1, SLC33A1, PMF1-BGLAP, XPA, ADPRHL1, PIH1D1, NTN4, OR11A1, IGF1R, SSC5D, BBS2, ELK4, EMC7, DNM2, TGFB2, TSPAN4, NIPSNAP3B, SNAPC2, YIPF1, ALDOA, KRTAP12-2, WWP1, FBF1, RXRA, ULK4, GJD3, SGO1, NPC1, MSI1, CPNE2, EMID1, HAUS2, MTARC1, TIMM29, LNX1, CRABP1, SPI1, CA5B, LRIG3, GIT1, EMILIN2, CCNT1, PARVB, CRBN, RDH12, TMPRSS11F, DELE1, ADPGK, BCAM, SAMD13, MYOM2, HSPA1A, EGFL6, GCNT3, TF, CABLES2, LRP11, DMRT2, HHIPL1, PMEL, VPS37D, KRTAP1-3, XRCC1, IP6K2, ZNF358, OR52K2, RBM47, SIDT1, GRINA, CCDC22, XPC, FEM1B, DNAJC28, RBM15, TIMM9, TIMP1, EIF4E3, CLEC11A, SRD5A1, CDIPT, CPT1C, FARP2, SNX18, RNF123, DENND6B, CYP39A1, SRD5A3, SFTPD, RPIA, TYMP, TRAF7, ATP2A2, WDR36, COMMD9, SEPTIN12, GINS4, RTBDN, BAG4, SELENOP, PHF12, PCDHGC5, USP9Y, FKBP8, CIMAP1D, CLN8, GSX1, MRPL41, NLRP7, BGLAP, RAB11B, CFAP68, HLA-DRB5, STRBP, LIAT1, ZBTB48, PRICKLE4, TMSB10, ZBTB17, ZDHHC5, CTRC, CFAP206, DGKG, GPR31, PIGR, DNAI3, SELENOS, CEP162, MNS1, GPR107, NAP1L5, XRRA1, CIZ1, GASK1B, SOX21, CXCL17, ABCD3, C16orf90, PLEC, CTSZ, JAK2, RNF39, CRNN, NSG1, SETMAR, ABLIM1, SLC1A1, ARMC1, MOCS3, SLC25A21, PXK, C16orf95, PPM1M, TMEM170A, CAPN3, REPIN1, SEC14L4, OVCA2, OR10J5

Column: 13014_2016_672_MOESM7_ESM.xlsx-SP_303_exclusive_genes-gene_name
Genes (1013): JAG1, POMK, YAP1, ZNF232, KIAA1958, AFAP1L2, SDR16C5, KLHL7, ARMC6, GRIN2A, DHRS7B, SYAP1, LITAF, FRMD1, VARS1, NEMF, HMG20A, SMARCD1, CD320, KDM5D, RAPSN, SBK3, POLRMT, GNRH2, STAG2, NAIF1, CBX2, PLIN3, MKNK2, ADCY4, GGH, AIFM2, GJB6, MYO5B, NDST2, ZBTB47, HRH2, WNT4, ERCC3, GNB4, HTR6, VCX2, KCNC3, GPBP1L1, CCNQ, ADAT1, CUEDC1, MEGF11, WDR70, LPAR5, SLC25A22, SIRT1, SYCP2, HBQ1, HSPBAP1, SLC22A10, OPTC, PRIM2, WDR74, GAREM2, THAP4, CREB3, SPATA7, ZNF830, RFC3, RAB5A, LIPN, HOXA10, BNIP2, TEX19, DSEL, LY6G5B, GPR153, KHSRP, TAF4, TRIM32, XPOT, HSF1, CENPQ, RNF146, PRR3, ANGEL2, PHAX, CHST8, KDM4B, WFDC5, DCAF17, ZC3H7A, CDC40, CDX1, SRPX, CREB5, SMIM12, MAPK8, WIPF2, FZD5, LIMS1, RBM3, AKAP7, SLC2A10, EYS, HDAC2, UGT2B11, GAB1, ZNF639, METTL25B, PPTC7, SNRNP27, BAX, ADGRG2, MAMDC4, GTF3C6, RPS6KA4, SLC30A9, RPS25, TSEN2, IFFO2, CALY, AQP1, METTL22, HTR3A, TFAP2A, MYO10, SLC35A1, GPR88, KIF3A, SND1, MNX1, IFNGR2, CCDC78, STAC3, EIF2AK4, ING2, MRGPRE, LONRF3, GBGT1, BACE2, COPS9, RAB3GAP2, RTP3, CDAN1, CDS1, SNRPB2, HDX, SCYL1, CFAP97D1, TMEM123, ETV1, RNF10, IVNS1ABP, HACE1, MMP2, SCG5, FAM3C, CAVIN4, SAFB, LRFN3, RFC1, PRR7, EPS15, EZH2, ANK2, TLR1, MTHFS, HLA-DRA, UNK, CD109, TFDP2, MNAT1, DPY19L4, TVP23C, UBOX5, ALCAM, TTF1, RIMS2, TNPO1, PDIA4, PDHX, RIOK1, AKR1C4, CYSTM1, TOMM5, NUP205, C9orf72, UTF1, GUCY1A1, SMN1, MED23, TMEM219, ZNF69, EMC4, RNASE10, TBC1D15, CISD2, SEC22B, LRRC3C, AGMAT, MMD, OXNAD1, ZNF697, UGT8, EPHB3, CD14, CT47A11, QPCTL, KCNN2, AAR2, FSD1, ZNF446, ST6GALNAC5, PCDHB13, KDM2B, PSMB7, FANCL, GPD1, C10orf95, MBD4, ILRUN, ZDHHC7, PGBDF, POP4, NTRK2, UQCC5, FAR1, ZNF667, PTPN13, ACHE, GOLPH3, LAMA2, LCOR, PSMB3, TRIP4, GPR162, CPEB2, FLRT2, MIS18A, MED18, DERL1, SYNE3, PRRC2C, PRDX1, NCAPG2, CA14, YY1AP1, KHDRBS3, CD38, NAT1, TANC2, BCAS2, TMEM200B, RUNDC1, ANKRD2, PPP1R1C, ZNF74, PRKD2, APTX, MRTFA, ARVCF, SCFD1, IFT54, ABHD12, KRTAP19-2, NSRP1, EXOC6B, TARS2, MINDY2, DIPK1B, COMMD5, DDX28, CHTOP, TENT5B, OSBP, SERHL2, ADCY3, HIPK3, UBL3, PRCC, AFAP1, PPAT, ANAPC10, CNPY2, STIL, TRUB2, MKRN3, AXIN1, PHKG1, BEST1, SOS2, CTAGE1, WIPF3, FANCM, RAD54B, ZWILCH, GATAD2B, TSNARE1, ANGPT4, SLC29A3, FOXO3, EGR1, RPL26, ZNF333, NXT1, PDE8A, YTHDC2, MIPOL1, ARHGAP42, BMP4, ARPC3, PHC3, SLC38A1, CLASP2, MTMR14, ARFGEF1, F11R, BORCS7, ANXA5, DEFB124, PIK3C2B, HYPK, CASP2, SCYL2, KCNV2, DPYSL3, KLRC3, OR7G1, FBXL4, ATP6V0D1, ZNF57, PPARGC1B, NRBP2, CWC15, TAGLN, TIPIN, WDFY3, CFAP58, SH3RF2, AFG2A, SCCPDH, FHIP2B, BRAT1, APRT, FRMD6, H4C7, RETNLB, WTIP, GEMIN5, RPL36A-HNRNPH2, PTRH1, JAGN1, CD58, CHST13, NFIL3, TMEM186, KRTAP9-1, CRB3, PAPSS1, FCN1, ANKRA2, UBFD1, MUS81, ACTR6, PSMD3, GYPA, ACAA2, PDGFRL, KLRC1, OXSM, STIM1, DLX4, GTF2IRD2, ZNF750, SIK3, SGTB, ARHGAP8, HERC1, ERICH4, MAP3K2, LCP1, TAF3, SBK2, ZNF48, TEX2, ZNF18, CCDC88B, SEPHS2, TBK1, EIF5AL1, RAB2B, MAPK1IP1L, DEPDC7, EPAS1, ARK2N, KCNQ5, OR2H1, LRRC7, CAMK2G, SLC25A17, FAM131C, GCK, ZNF696, KIF17, U2SURP, CDS2, NUCB1, IMPA1, MANSC1, RAD9A, WDR77, ITGA9, LRRK1, H2BC26, OR6M1, HECTD3, LILRB3, KLF1, PLCB4, OCRL, SIK1, PYGL, WHR1, PPP2CA, GEMIN6, ZNF846, APC, MAP3K1, FLT3LG, POTEM, UBE2V1, SEC31A, TCEAL9, MTERF1, CCDC122, SUFU, CDH5, SKIC3, SMG9, OR1L6, BLTP1, ATM, METTL27, PITPNB, PRDM6, BCL10, SYCP1, RAX, PIGN, MLLT11, RSPO3, CACTIN, UBE2A, MED1, FGFRL1, CIMIP5, RAB21, FGF7, LOC391322, ZNF304, ZNF580, DUSP15, GRPR, DPY19L3, PRDM13, PACRG, TIAM1, PUF60, CYP11A1, FICD, ORMDL2, ZAN, PPT1, RBM24, APBA3, ZFHX3, ERI1, FBXO42, LACTB, UBE2K, TACC3, CSF3R, MMS22L, SCGB3A2, ASB13, CNOT10, ETNK1, CLEC4G, P4HA2, PPAN, ISG20L2, WASF1, UBE2NL, FIRRM, JRK, PDHA1, SLC30A5, CFI, PGBD3, RNF114, FNTA, GPR176, HEATR6, TXN, UCN, GLB1L2, LAMA5, TNFSF9, CWF19L2, USP8, RBM22, TM2D2, PRDX6, KRABD3, ADGRG3, GCSAM, ARL4A, NOM1, BEST2, CFL1, ARSJ, ZNF768, RPP30, C4orf46, HPDL, PKDCC, TMED2, GP9, GPR75, WDR93, ESR1, MRPS26, PRR21, FOXE3, ZNF584, VWA1, ARHGEF10, UTP14A, TMEM176A, DOCK11, NEK6, UQCC4, ZNF609, ERLN, REEP4, TRAF5, ABCC4, FUS, SYNM, AURKAIP1, GLB1, UTP20, DDIAS, PCDHGA12, GSDME, PARP2, CCT7, METRN, TADA1, ADCY9, ZNF623, SUSD2, MATN1, UFL1, HELZ, EXTL3, RAB5IF, GDE1, CTC1, TANGO2, EHBP1L1, TMEM147, C8orf48, UNC5A, ZNF343, NANS, CD63, ARSD, PLPP4, PCGF6, MBD3, TOM1, ELF4, SLF2, FAM234B, POMT1, SLIRP, C8orf58, ZNF286A, ASL, PPL, CDK8, CHEK1, METTL2B, B3GNT7, GUSB, TASP1, CENPC, CELSR2, TRMT10B, ATR, FBXO38, SLC39A6, CASC3, NEURL4, PCP4, ATP10D, ERBIN, FBXO5, RBM42, USB1, HDGFL1, DICER1, CDH22, PTK7, ABITRAM, PRKDC, CDCA7, TAF2, RSBN1L, SMURF1, RALB, HNRNPU, RPL35, PDE6G, SLC14A2, B3GALNT2, PRKCZ, CASP9, ARX, ROM1, H2BC15, TSACC, PDIA6, RAB18, SCRN3, GMFB, RANBP6, HIF3A, NEK7, ZMYM1, GPR179, PKD2, ZSCAN5A, PHF14, APOL4, MACROH2A1, SLA2, RUFY4, LAMC3, BBS1, TMEM260, C1QBP, MATCAP1, CBARP, HJURP, CLNS1A, RHBDF1, DUSP28, SIPA1L3, SRP54, RNF25, DHCR24, GPR25, RPL37, DOLK, NUP107, GIPC3, ASIC2, ADAM33, MMP9, RGMB, STXBP5L, SPINK1, FAM181A, PKP1, JPH1, RER1, MYO1D, ST8SIA3, HGFAC, LSM8, FRAS1, NDUFB9, SLC17A5, INPP5D, ZBTB33, OXT, EIF2AK3, ALDH3B2, CAPN7, PF4, PGM3, ZNF845, COA4, GANAB, PTAR1, DCUN1D1, ARID4A, PLS3, KRT85, ZNF680, S100A14, PITPNC1, ACSL3, FBXL19, DLG4, DONSON, SELENOK, GPR35, REXO2, CACUL1, BEST3, AOC1, GPS1, GPAT2, RIOK3, CBR4, NEMP1, SV2A, DCP2, ZC2HC1C, TFDP3, CDK6, RNF187, ATP5IF1, IRF2BP2, LARS2, CRYAA, AATF, FEN1, FRG1, ISLR2, PPP2R3B, EIF1AD, UBA1, ALOXE3, PCM1, AKNAD1, PRKAB2, IL15, ASAP1, PHACTR4, UAP1L1, FN1, ZKSCAN2, TREX2, GAN, ZNF595, MTG2, PTPRA, SLC6A3, UBR1, TMEM39B, REL, ZC3H18, DDOST, UBR2, MAFA, NDUFAF2, FZD8, CCNYL1, TMED9, ATRIP, CATSPERD, PI4KB, MESP2, CLPB, FGFR1OP2, ATAD2, MAP3K7CL, RFX8, ZNF185, WDHD1, MAGEF1, TOX, TSPYL4, CPSF6, ATP2B3, LIG4, SLF1, PLA2G4A, SPMIP6, MTPAP, SSC4D, NOL12, CDKN2AIP, SNX16, ALYREF, NEUROG3, EXOG, SCAF4, ABL1, MCC, SNRNP40, POMZP3, PLAC8, RBM12, SIGIRR, RASGRF1, LRRC27, COPS2, ST3GAL6, TLN1, AMPD2, RPL31, SLX4, CDK11B, MRPS9, COLGALT1, NXNL1, THAP10, FOXK2, PLEKHG4, PXDC1, ZNRF3, CTAGE15, ZNF177, FBXW7, SOX4, ZNF774, VANGL1, FIP1L1, RSPH14, PIGY, CCT8, DPP7, NACA, NKAIN2, CAMKMT, CHRD, WDR46, NREP, AFG3L2, PIM2, PRKCI, KDM3A, NME1, BIRC2, CLDN2, SCAP, FIGNL1, PLXNB2, MLLT10, FAM178B, PCP2, FBXO33, ZNF281, MANF, CCDC88C, AOC3, FANK1, PRSS27, NGRN, C12orf57, ZNF354B, TRIB2, CWF19L1, TMEM177, COX6A2, HSP90AB1, ZNF296, SLC11A1, VCP, SYT1, TBX3, ATG2B, FAAP100, STK26, PIP4K2C, SCAF8, ANKRD12, DTNB, TMEM14B, SENP2, LCE1A, RABEP1, DDX27, RREB1, CHST15, PSMG3, SPEM2, EXD3, SOAT1, S100A10, RSBN1, ELP2, NOP16, GPHB5, PRSS3, SLC9B2, CDKL1, RTN3, IL16, CEBPG, SRP14, SLC6A18, LPAR1, TECPR1, TRAP1, ADAT3, RGS14, CCL15, LTB4R2, EDN3, JADE1, CCL24, CCDC134, VDR, RPS27L, TTYH1, LIMD2, KLF5, SARAF, GID4, CFAP184, LPCAT4, SLC18B1, SRSF6, CASP7, HACD2, ACER3, TMEM255B, DENND2A, ZNF45, BEND6, RPL34, EXOSC3, SBF1, CDT1, TVP23B, IAPP, INPP4A, MTSS2, UVSSA, RIDA, RHEB, TMX1, XAB2, AP5S1, SCO1, HOXA3, RPL32, PLEKHS1, CERT1, CLPSL2, MFGE8, EEF1AKMT3, C10orf88, RASD2, RICTOR, DLK1, TONSL, MEST, ZNF586, KBTBD8, CASTOR2, ZNF43, LGALSL, TBC1D16, NANOS3, BBS4, CDH24, TNNI3, PJA1, CYP4X1, NPL, TNFSF18, ARL8A, PLPP3, CCDC6, FBXL15, ARMC8, SH3RF1, SMN2, BCL7B, COQ8B, CLIC1, ERC1, EIF4ENIF1, MSH6, NIPA1, MON2, POLE, TRIM3, ANAPC5, CSF1, OR10H2, YIPF4, C19orf44, TAF5L, TACC2, SCAF1, MLXIP, CLTA, AIG1, FBXL18, SPSB1, ISL1, RSPRY1, KNL1, LRRC70, TRAF6, LIFR, R3HDM2, KCNAB2, MED26, SLC34A1, NFKB1, NMB, ASXL1, RPS21, PGRMC1, ACTN3, UBA6, GIMAP8

Column: 13014_2016_672_MOESM7_ESM.xlsx-RP_327_exclusive_genes-gene_name
Genes (1473): TRA2A, ALDH9A1, LGR4, PSTPIP1, PRRT4, COL9A2, BMF, FHIP2A, FAM120AOS, NSUN5, TIA1, PPIG, POLD1, E2F1, SDHAF1, RNF170, FBXO43, DENND2D, ZNF700, PHF6, MTX2, NUTM2G, ZFYVE9, C21orf91, ZNF345, CSNK1G1, GUK1, KIR3DL3, NRP1, DUSP3, ANG, APC2, WDR5, HILPDA, GIPC1, HTRA3, ACADVL, METTL18, MALRD1, FEM1A, DCAF6, ARGLU1, ANKZF1, SEC16A, CYP27B1, MFAP5, SNX11, ENOSF1, TRIL, COMMD2, HTR3E, ENTPD5, MTMR6, HES1, TJP1, CNEP1R1, TOMM70, SLC39A13, TMEM150A, BIN1, EXPH5, FZD7, USP6NL, NEIL1, CEP131, GRPEL2, OPRL1, ZDHHC8, ITIH4, SDR42E1, SLC30A6, NCKAP5L, THOP1, TBC1D8, MRPL18, ALG3, NLN, CLASRP, PITPNM2, CCDC150, KRTAP5-5, KNSTRN, SH2D2A, PRR5-ARHGAP8, SLC4A3, TPRN, PLXNB3, PCDHGC3, CCNDBP1, ZNF44, STX7, TTC9B, DBF4B, ZEB1, SENP7, U2AF1, TINF2, LRRC59, TEK, MRNIP, KIF20B, STBD1, CRY2, CCAR2, NNAT, TMBIM1, EEF1AKMT2, SLC39A9, SGCA, BASP1, PILRA, TMPRSS2, PSPH, SLC6A19, DMBT1, SNX13, LCE3D, CABIN1, MAPK7, GLI4, TTC38, GORAB, ZNF385A, RPS8, RPAP2, NKIRAS1, SYNJ2, GPR132, SESN2, NCOA4, LYZL1, RANBP10, CWC27, TSPAN2, BORCS8, GBX2, PIDD1, PSMA4, KLHL33, EIF3G, SPIRE1, ITFG2, ASAH1, NPM1, WDR43, MKNK1, ARID5B, LPIN3, IMP4, NUDT5, CHD3, SYNGR2, PTPRB, VPS29, ZNF669, YWHAH, DNAL1, MGAT4A, GMPPB, AZI2, ARL6IP1, UPF3A, GTPBP10, ZNF408, TRIM39-RPP21, FGFR1, ATF7IP2, FHOD3, REEP1, ECT2, IPO7, PEX12, HPS6, TEKT4, ARSG, ACP3, PRR20B, IL18BP, RHPN1, FNBP1, STRIP1, SEBOX, MYBPC3, GRIN3A, UBE2D1, TMEM184C, BAZ2A, ANKRD52, DIRAS1, RECQL, NSF, HINT1, MAML1, RAB6A, EXO5, H4C16, CCDC97, PRKAR1B, WDR33, ABT1, EIF2B1, DPYSL2, NOC2L, SLC22A17, BRINP3, KCNK6, TREX1, CRYGN, GLUD2, PKNOX1, FLII, GDPD5, LNX2, MRPS2, UNKL, MYZAP, ZSWIM9, ZNF385C, BMI1, CASS4, ARHGAP11B, CSTF2, RAB40B, SETD7, EOGT, KIAA0319L, LCA5, ACR, DDX52, GALNT10, CCDC126, NUDCD1, AREL1, RPS14, AEBP2, ACTG1, INO80E, SSX3, PPP1R36, ZNF227, ATF1, SLC39A2, RNF11, KIF1C, GNL3, ERBB3, PMS2, SLC6A8, CASK, TK2, MCOLN2, ABHD16B, GLMN, NR3C1, GRPEL1, DHRSX, ZNF485, ZNF653, DDIT4, MOSPD2, DZIP1L, EPHX4, ARHGAP18, DDX56, IDUA, ADARB1, TATDN1, SSUH2, ASB3, TP53BP1, BPIFB2, ZFR, C1QL4, PHAF1, MRPL47, TNF, DCUN1D4, XRCC4, POTED, RPRD1A, FMO4, TMEM74B, UBE2E1, HDGFL3, FRMD8, MRPS21, TLCD5, CHKB, FAR2, CDK20, ZFAND6, SGF29, F7, RAP1GDS1, RAB3GAP1, DHX57, PLEK2, NCOA1, KCTD20, CCDC117, PTDSS2, WDR35, KIR3DL1, COG7, SDC1, SMOC1, ZFPM1, NKRF, CAV3, KRTCAP3, EFCAB12, FLT4, PDXDC1, ABCF3, MRPS25, NEGR1, HSF4, WDR59, HNRNPK, RFXANK, BMPR1B, PPM1J, CDCA5, TUBGCP6, ACOT4, TMEM263, GTF2A1, FREM2, TRIM35, SENP5, LHB, KRCC1, GTPBP4, AVIL, TANC1, TTC14, PPIB, PAM16, ATP6V1H, EEA1, ZNF251, HSPA8, TBKBP1, UBC, PMPCB, POGLUT1, ABHD15, SS18L1, MOB4, ZBTB20, LONRF1, BAHCC1, CCDC88A, UBE2D2, SYDE2, CCDC40, EDRF1, NHLRC2, DOC2A, SGSM2, DLC1, ZNF492, FASTKD3, TRABD2A, SLC35E2B, ANKRD39, ZNF681, MSRB3, MCM3, RABIF, ZNF91, FBXO11, KRTAP4-2, ZNF324, BRD8, PKMYT1, WHAMM, ATXN7L3B, PLA2R1, DYRK1A, CBFA2T2, POLR2I, ENY2, CNTNAP1, DSCAM, CCL19, PAQR3, CCNF, GPLD1, B4GALNT4, MARCKSL1, SPOCK2, C4orf33, UBD, MTERF4, THAP5, GOLGA3, LARP1, SAPCD1, DEPTOR, MTBP, CFAP69, SF3B3, PPP1R35, NSD1, GPN1, TMEM184A, CHERP, RHOD, ATP6V0A1, MOV10, PATZ1, NANOS2, AIRIM, EIF1B, PRRX2, OR8U1, CRLF2, RBFA, ABO, ITPA, TAOK2, ZNF507, NUTM2F, TMEM214, ESX1, SMAD5, MTA1, MARCHF9, HOXB5, ZZZ3, SPDYE5, JPH2, GPRIN1, EXOC4, MST1, TAF1, MRPS35, C11orf86, ZKSCAN5, OTULINL, TFAM, VSIG8, AASDHPPT, TTYH3, MRPS24, TBC1D10C, ZNF593, KCNJ13, SLC35B3, FSCN1, DDX49, ENKD1, ANLN, USH1C, TIGD5, NKAIN1, MAGEL2, LMNTD2, APBB3, ZCCHC24, ARL6, HIP1R, USP17L25, FOXL1, RTKN2, RBM18, TMEM190, RIN1, CIROZ, KCNJ12, PHF2, WDR41, C5orf15, TAS2R19, CDH13, PLAC1, ZIK1, ARHGAP40, RPGR, EBNA1BP2, KIAA1191, YDJC, PINX1, UBE4A, LAMA1, ZFAND1, MCCC2, AMDHD2, SNAP23, S100PBP, TRIM33, SREK1IP1, UTP4, ZNF891, PIK3CA, CDK1, CLMN, LY86, C6orf52, SIRAL1, LMAN2L, GAB2, DHRS7, SPTSSA, SULT1A4, CD74, FAM221A, ARHGEF3, TRPC3, ZNF791, JADE3, BTN1A1, MUC6, TPPP, NKG7, ESYT3, PDCD6IP, CDKN1B, ZNF674, ADAMTSL4, ADCY6, FAM180A, ZNF551, RORB, ARGFX, H2BC21, TTC36, SMURF2, NCOR2, CUL9, TIAL1, MED17, MTHFD1L, DPP4, RBPMS2, TGFBR2, NOL7, ADAM12, CPSF2, PWWP2B, TSLIG3B, GLUD1, DNAJC8, COL10A1, CBFB, SIPA1, ARFGEF2, CNBP, HASPIN, ZFP90, AP1G2, AGRP, RAB43, ZNF12, CEP85L, DOK1, TTC21A, RTL6, TATDN2, CDYL, ADAM11, RBP7, VGLL2, ZKSCAN1, MED9, CARNMT1, CDK11A, KRR1, MCM8, PUS7, MDK, ATXN1L, ITPRID2, NTN3, ARL17A, ZNF276, TADA2B, CTNNBL1, PTK2B, TSEN54, CELF2, TM4SF19, ARFGEF3, TAPT1, PAK2, PAXX, GOLPH3L, SLK, RP2, NIN, PRAP1, NCBP2, GDAP2, CILP2, SLC9A6, BLOC1S3, SAMD12, C2, LRRD1, DENND5A, NDRG2, HAP1, COX7B, CALD1, ABHD16A, OPN1MW, AK2, NEURL1, NUP88, MAP3K11, SETDB2, EMC6, DTWD2, VNN1, PJVK, HARBI1, TCHH, KLF3, CIMAP3, RHOT1, ITGA10, AMACR, WDR55, ZRANB1, SUCLG2, PSENEN, CCDC171, CEP57L1, PFKP, PIGV, CLSPN, PILRB, TMEM145, KICS2, FAM193B, OTOS, ARMC5, SLC4A1AP, NFKBID, TSPOAP1, TRIM68, RUSF1, MSH5, EIF5A, SETD6, PGPEP1L, NRL, FBXL7, H2AC1, DDX19B, NUDT15, AZIN2, SIRPG, MORF4L2, DNAJC16, TENT4B, LARP4B, RFX7, KRTAP10-10, CALHM2, MTX3, PHKA2, SPACA9, DHX29, ARL4C, WRNIP1, ENTPD4, CPOX, SMPDL3A, SLC39A3, PAX3, NUP62, NLRP3, CREM, ERO1B, NUDT19, YARS1, RAB29, CHIA, ZHX1-C8orf76, PRSS53, ICAM4, SRXN1, NSMAF, IL20, RWDD3, ISY1-RAB43, CNTD1, LRRC37A3, KBTBD7, PPA1, CCDC142, TTC7A, FSD1L, GSPT1, CRYBB2, FZR1, UBQLN2, KLHL38, SHOC2, CYP2W1, AQP11, ENTPD2, COQ10A, EXOC3L4, ADAM20, NUP153, NFATC1, ZNF782, ODF2, LCE1E, NTSR1, ZNF22, TMEM91, ZNF678, PUM1, PLPP6, MMP11, RPL9, ADORA2A, DTX4, PHYH, SMS, WDR83, ZFYVE19, MBNL1, ANKRD37, DBF4, NCKAP1, TTC9C, ACAD11, TBC1D12, IKBKB, STMN3, PTPRN, TMEM121, NR5A2, LRRN4CL, FIGN, GPSM3, TIGD2, BUB3, ZNF844, HLA-DRB3, NHLRC1, FAM199X, NRAS, VPS9D1, CCDC47, SART3, SHMT2, ANGEL1, CNIH1, NRN1L, ZNF121, TCL1B, SNX1, MGME1, KCP, ZC3HAV1L, PPP3CA, CACNB1, ZSCAN25, PTGDR, DIAPH1, ODF4, LRRN2, TMEM185A, ZNF407, KIN, UBE2F, ATP6V1E1, EPRS1, C22orf39, FMNL2, ZNHIT6, ZCWPW1, IPO9, COPB2, RPS17, DUSP11, PRPF18, TPTE, TCEAL2, ZNF512B, MRPL28, KLF13, CAP1, XK, KCNK9, MYLK, SLC38A3, CASD1, ZNF770, RWDD4, ACD, DDX24, DBR1, FASTKD2, RAB14, UCK2, IRX5, GPR50, POGLUT2, SOWAHA, DCAF10, ABCA10, PGBD2, RCN3, CASP5, STK4, BRICD5, LCE3A, GPBP1, NACA2, ADAM9, TUB, CCDC18, RPS6KL1, SNX14, NMI, CSNK1G3, TICRR, RWDD2A, CDNF, SNIP1, CCDC32, CYGB, TM9SF2, IMP3, RSRC2, HGSNAT, GALR3, H2BC11, MAP6, MGAT2, BICDL1, MTFR1, PGGHG, ZC3H3, PCDHGA2, RPRD2, NME3, CCDC116, RAD17, PLBD1, TAF7, TCIRG1, CRYGS, CNPPD1, SANBR, PUS3, CELF5, ZFAND4, UGDH, SFSWAP, ERCC5, KRTAP4-7, CRK, BCL2L1, NENF, EFTUD2, ZNF320, KRTAP4-8, UBE2C, OPN1SW, DYNC1LI1, HSD11B2, ASCL2, C3orf38, KCNIP4, POLR2K, FOXA2, MIMS1, DTL, AHI1, CAMP, GDAP1, NSMCE3, HECTD1, INO80C, LCLAT1, IGF2BP3, SH2B2, OR4D11, LRRC24, RHOC, PCF11, FOXF1, ADPRS, OR2B6, BAIAP2L1, USE1, RTN4RL2, ADAMTS17, TMEM192, VPS37C, CEP78, LAD1, TMEM140, BRD9, DIPK1A, RHOT2, SNX5, SYNCRIP, MIEF2, CYP2D6, ZNF799, SIPA1L1, FSIP1, MAP3K15, TBC1D22B, OR1D2, C15orf40, HOXA1, OPHN1, VPS25, ZNF70, RAP2C, RELL1, SLC19A3, OTUD6B, RAX2, IFT56, UBA3, SIX3, MYL12A, CHN2, SMARCA4, MFAP3, DZIP1, NOSIP, LMTK3, CDK14, DGKA, CCL4L2, MPIG6B, MRGPRX3, CD46, FAM167B, OR4D6, RHOV, PGBD1, USP25, OTOP2, TRAPPC4, STARD10, ITGA7, ARL16, PCNX3, ZBP1, LENG9, URGCP, COL23A1, ENGASE, YES1, SAA4, PIP5K1A, SPATA20, HTR1B, LHFPL4, RING1, CTF1, PTPN21, FAM53C, CAPZA2, EMD, RTP5, CARS2, NUB1, CXCL5, OGT, BMP6, FAT4, PPP4R3B, SLC50A1, CARD10, ADGRL1, SLC37A2, RPL36, SNCG, GPATCH8, LARP4, CDC27, DNAJC2, ZNF154, PCYT1A, CNTNAP3, ZNF263, CPAP, DNAJC30, TRAIP, RIMBP2, PLRG1, VASH2, HOXD9, GDPD3, SIN3A, OR51I2, CHKA, ACAP3, TXNL1, TRIM6, KRTAP1-5, CHRM1, DYNLRB1, APLP1, TBPL1, CTSS, UNC50, ASPG, VGLL1, NRSN2, ZNF789, GPX3, MRPL44, BNIPL, GAR1, CHAC2, BBX, CTNND2, SLC38A12, EGFL7, STXBP6, MB21D2, FHL2, SEC61B, AKTIP, SLC25A27, ELMO2, MAP2K7, CMTM1, ARRDC1, CCDC158, TDRD3, PMFBP1, IFTAP, ANKRD16, MYCBP, GPR62, ENOX2, TIMM17B, PNMA8B, MRAS, LIN52, AVL9, MEF2B, FOXL2, DIAPH2, NMUR1, NIPSNAP3A, POU3F1, TEAD4, BTBD8, DRD4, SETD1B, KARS1, RAB38, MRPL3, LIX1L, ATG12, GNG11, SNX19, YARS2, GDI2, LRCOL1, CYP7B1, ZNF300, IARS1, TM9SF1, RNF13, PYGB, HSF2BP, ATL1, RTCA, AK4, USP28, AMD1, FKBP10, PTCD1, ANKHD1, SLC25A46, CD300A, ATP6V0C, EXOC1, GOLGA4, FANCI, MTERF3, ZGPAT, NOP58, JPT1, HUS1, PRPSAP1, ZNF335, DHRS1, GYPC, HEBP2, MARS2, ZNF200, TEAD3, MYH7, HAND1, DHX37, OSBPL7, CLEC16A, CD59, SWSAP1, AGPAT2, GZMM, POU2F2, OR6N1, LST1, CDK17, CLPP, XRN2, SCOC, GNS, UEVLD, SPATA21, TMEM61, PDK1, ZNF718, ANKS1A, PHLDA1, CATSPERE, ZNRF2, DUSP18, CTTN, COCH, PSMD11, CHAMP1, HCFC2, INPP5E, POLL, WDR89, SAFB2, MRPL30, SLC25A20, DPYSL4, OGFRL1, CCDC146, PRAG1, S100A6, CCL3, LRRC42, AKT3, MAMDC2, TRPV5, ANKRD23, ACTA1, WBP1L, ATF6B, ACBD7, KANSL2, CNIH2, S100A13, CEP295, DOK4, LRATD2, PLA2G1B, GFRA2, L1CAM, RASL11A, RBBP6, BUD23, FAM174B, MAGEH1, DCTN4, HIF1AN, RNPC3, ARSB, MAPK1, MIER1, ECHDC2, MAML3, ZNF518A, LUC7L3, MMP24, IGIP, FBRSL1, DRGX, NDFIP2, VIPR2, TCF12, TSEN34, KCTD18, EIF3B, NUDC, RGS9BP, GALNT4, TADA3, IQGAP3, DCUN1D2, SNAP29, SLC25A16, ZNF146, ACVR1, RRP36, CRTC1, ARL14EP, PRPF39, FAM111A, ZNF607, TTC33, CDC37, RALY, ZFP3, SLC9A4, TRIM52, ARL17B, WBP11, ESAM, SRGAP2C, CIMIP2C, DGAT2, KPNA6, CROT, IL22RA2, BLOC1S5, MRPL1, NIBAN2, MARCHF8, SYT2, ANKRD27, SLC25A29, MTMR12, GATA3, PREX2, EMC3, CHDH, E2F6, TMEM174, H3C13, TFG, BICC1, ZBTB7C, EFCAB5, ENG, FZD6, CTNNA1, OTUD3, TES, TRADD, STK36, ZC3H11A, MIB2, CCDC186, C2orf81, CPN1, BRCA1, EPB41L5, SPATA2L, MZT1, H2AX, GFER, UCHL3, CRELD2, TRIM47, VPS35, BMPR2, HOXC13, GNG7, ELAVL2, RIN3, NFIC, PPP1R3C, OPN3, LIMD1, OR1J1, HTT, GMPR, PATE3, ATAD5, LRRC58, RAVER1, STRIP2, INO80, MAT1A, RAB2A, RPL18, RHCG, CYP21A2, OAZ1, FBXO31, TUSC3, HOXB7, NFATC2IP, ERCC4, SMAP2, DIO3, PBX4, APOC1, HOXB6, KLC1, POTEI, SDF2, BRWD3, VPS13A, TIMM22, ANO9, EPB41, NBN, PCYOX1L, TCEA1, MEX3A, FRMD4A, PRSS36, PSMD8, VDAC1, ZNF212, HINT3, CCDC85C, CASP8AP2, TRIM65, LRRN3, ARHGEF40, ADCY2, NPEPL1, UBR3, LARP7, JHY, PRKAR1A, TARBP1, NDUFA9, TPP2, THSD4, KDM5C, SOX13, EID1, KRAS, CWC25, MFHAS1, RPS7, ZNF688, SNAPC3, ITGA11, HLA-DPA1, LGALS9, ALOX15B, NBPF12, TIGD1, ITPKA, NAGK, ULBP2, SLC22A25, FAM193A, SEC63, WDFY4, XPO1, MAPK15, MTMR11, SPRYD4, CCS, SPATA6L, BUD31, AGER, MTA3, CNNM2, OAT, VSTM2A, MAD2L1, NDUFS1, CSGALNACT1, ANKRD13D, ACP6, KCNJ2, ITGA1, ALG8, TIMM10, RBBP8, TRNT1, ZNF124, ZNF20, DDX10, SPIDR, IPO11, SF3A2, EMC2, PANK3, ATE1, ACKR4, AGA, OLFM1, TCP1, EVI5L, PSMA3, TBC1D10B, IGF2, LSM14B, ANKRD28, PLXND1, GEMIN7, CCRL2, EPS15L1, NISCH, NOBOX, IFT122, RNF113B, ZNF624, MTHFR, BORA, SH2B3, ALDH1L1, MICOS10-NBL1, AQR, HOXD10, FYCO1, CCDC57, ZMYND19, RIPOR3, NAA16, CLEC19A, ARID1B, C19orf84, GP1BB, LTB4R, FGFR4, SLC16A9, CCDC77, GRIN2D, JPH3, PIPOX, BECN1, SLC22A14, CLHC1, PCSK4, WDR27, TMEM161A, INPP5J, ADSS2, ZNF775, XRCC3, ASCC3, MCOLN1, CDK5R2, LENG1, ADPRM, YME1L1, TEX10, ELAVL1, EIF3D, CYP4F11, ZFP64, SPG7, LYSET, DDX31, SH3BP4, MLPH, TFAP4, ANKRD42, STK11, TTK, DNASE1L2, C17orf100, RAPGEF6, TTLL5, MEGF8, DYTN, SEC24D, TRPV2, MLN, MADD, FAF1, SRRM1, TRIP11, OGA, SEPTIN6, NET1, PLCXD1, FAM78A, PLEKHO2, TBC1D32
